Paper: PMC4525731
Gene lists read by software from the paper's tables and supplementary files (Rummagene). Names were converted to human gene symbols, whatever the organism studied; row order is not kept.

Column: 12885_2015_1343_MOESM2_ESM.xlsx-Sheet1-Unnamed_3
Genes (199): AADAC, AARS2, ABAT, ABCD3, ABHD11, ABHD14B, ACAA1, ACAA2, ACADM, ACADS, ACADSB, ACAT1, ACAT2, ACBD3, ACLY, ACO2, ACOT13, ACOX1, ACSL3, ACSL5, ACTA2, ACTN1, ACY1, ADH1B, ADH4, ADH5, AFG3L2, AGMAT, AGPS, AGXT, AIMP2, AK2, AK3, AKAP12, AKR1A1, AKR1B10, AKR1C4, AKR7A2, AKR7A3, ALDH18A1, ALDH1L1, ALDH2, ALDH3A2, ALDH4A1, ALDH5A1, ALDH6A1, ALDH7A1, ALDH9A1, ANGPTL1, ANPEP, ANXA13, ANXA6, AOC3, AOX1, AP1G1, AP3B1, APRT, ARF1, ARG1, ARHGDIA, ARHGEF1, ARL1, ARL6IP1, ARL6IP5, ARMC10, ATP6V1A, C1QTNF5, CAPRIN1, CAV1, CAVIN1, CAVIN2, CD36, CD81, CD9, CLTA, CLTB, CLTC, CMA1, COL12A1, COL14A1, COL15A1, COL1A1, COL1A2, COL28A1, COL4A1, COL4A2, COL4A5, COL4A6, COL6A1, COL6A2, COL6A3, CPA3, CRP, CTRB1, CTTN, DCN, DIAPH1, DLG1, DMBT1, DSP, EFEMP2, EGFR, EHD4, ELANE, EPB41L2, EPCAM, ESYT2, FAM3C, FARP1, FBLN1, FBLN5, FBN1, FLOT1, FN1, GC, GDF15, GNA11, GNB4, GSDMD, HDGF, HLA-A, HLA-DRA, HP, HTRA3, ILK, INHBE, ISG15, ITGA2, ITGA3, ITGAM, ITGB4, ITIH1, ITIH2, ITIH3, ITM2B, KCTD12, KTN1, LAMA5, LAMB2, LAMC1, LAMC3, LAMP2, LAMTOR1, LCN2, LEFTY1, LGALS3, LGALS3BP, LGALS4, LGALS9, LIPF, LOXL2, LTBP1, LTF, LYZ, MCAM, MESD, MFAP4, MPC2, MPZ, NCEH1, NCSTN, NPNT, POF1B, PON2, PRPH, PSMC2, PSMC4, PSPC1, PTMA, RAD21, RAN, RANBP2, RBBP4, RCC2, REEP6, SCARB2, SDCBP, SGCE, SIGMAR1, SLC12A2, SLC4A4, SLMAP, SORBS1, STOM, STOML2, STRAP, STT3A, STX7, TECR, TES, TFRC, TM4SF4, USP9X, VAPA, VAPB, VCL, VNN1, VSIG1, ZC3HAV1

Column: 12885_2015_Article_1343.pdf-4-Gene_symbols
Genes (30): ANXA13, ANXA6, AOC3, ATP6V1A, CAPRIN1, CAV1, CAVIN2, CD36, CD81, CD9, DLG1, EHD4, EPB41L2, ESYT2, GNB4, HLA-A, HLA-DRA, ILK, ITM2B, KCTD12, KTN1, LAMTOR1, MCAM, MPZ, PRPH, SCARB2, SGCE, SLC4A4, SLMAP, VCL

Column: 12885_2015_Article_1343.pdf-5-POF1B
Genes (30): AIMP2, ANPEP, AP3B1, CLTA, CLTB, CLTC, CTTN, DIAPH1, EGFR, EPCAM, FARP1, FLOT1, GNA11, ITGA2, ITGA3, LAMP2, MPC2, NCEH1, NPNT, SDCBP, SIGMAR1, SORBS1, STOM, STRAP, STT3A, TFRC, VAPA, VAPB, VSIG1, ZC3HAV1

Column: 12885_2015_Article_1343.pdf-6-ITGAM
Genes (18): ANGPTL1, C1QTNF5, DMBT1, DSP, ITGB4, LGALS3BP, LGALS9, NCSTN, PON2, REEP6, SLC12A2, STOML2, STX7, TECR, TES, TM4SF4, USP9X, VNN1

Column: 12885_2015_1343_MOESM1_ESM.xlsx-Sheet1-Unnamed_1
Genes (492): A1BG, A1CF, A2M, AARS2, ABAT, ABCD3, ABCF1, ABHD10, ABHD11, ABHD14B, ABI3BP, ACAA1, ACAA2, ACADM, ACADS, ACADSB, ACADVL, ACAT1, ACAT2, ACBD3, ACBD5, ACIN1, ACLY, ACO2, ACOT13, ACOT9, ACOX1, ACSL1, ACSL3, ACSL5, ACSM2A, ACTA2, ACTB, ACTC1, ACTL6A, ACTN1, ACTN4, ACTR1A, ACTR2, ACTR3, ACY1, ADAR, ADD1, ADH1B, ADH4, ADH5, ADPGK, AEBP1, AFG3L2, AGMAT, AGPS, AGR2, AGRN, AGT, AGXT, AHCYL2, AHNAK, AIFM1, AIMP1, AIMP2, AIP, AK1, AK2, AK3, AK4, AKAP12, AKR1A1, AKR1B10, AKR1C1, AKR1C4, AKR7A2, AKR7A3, ALB, ALDH16A1, ALDH18A1, ALDH1A1, ALDH1B1, ALDH1L1, ALDH2, ALDH3A2, ALDH4A1, ALDH5A1, ALDH6A1, ALDH7A1, ALDH8A1, ALDH9A1, ALDOA, ALDOB, ALDOC, AMBP, ANGPTL1, ANP32A, ANPEP, ANXA1, ANXA11, ANXA13, ANXA2, ANXA3, ANXA4, ANXA5, ANXA6, ANXA7, AOC3, AOX1, AP1G1, AP2A1, AP2A2, AP2B1, AP2M1, AP3B1, APCS, APEX1, API5, APMAP, APOA1, APOA2, APOA4, APOA5, APOB, APOC1, APOC3, APOD, APOE, APOH, APOL2, APRT, AQR, ARCN1, ARF1, ARF4, ARF5, ARFGEF2, ARG1, ARHGAP1, ARHGDIA, ARHGEF1, ARL1, ARL6IP1, ARL6IP5, ARL8B, ARMC10, ARPC1B, ARPC2, ARPC3, ARPC4, ARPC5, ASAH1, ASL, ASPH, ASPN, ASS1, ATAD1, ATIC, ATL2, ATL3, ATM, ATP1A1, ATP1B1, ATP1B3, ATP5MG, ATP5PD, ATP6V1A, ATXN2L, B2M, BAG6, BANF1, BANP, BAZ1B, BCAM, BCKDK, BGN, BSG, BST1, BUD31, C1QA, C1QB, C1QC, C1QTNF5, C1R, C1S, C3, C4A, C4B, C4BPA, C5, C7, C8G, C9, CAP1, CAPG, CAPRIN1, CAT, CAV1, CAVIN2, CBX3, CCDC47, CD151, CD163, CD36, CD44, CD47, CD55, CD59, CD74, CD81, CD9, CDK5RAP3, CEL, CELA3B, CEP85, CERS2, CFB, CFH, CFHR1, CFL1, CGN, CHD4, CLEC11A, CLIC1, CLPS, CLTA, CLTB, CLTC, CLTCL1, CMA1, CMPK1, COL12A1, COL14A1, COL15A1, COL18A1, COL1A1, COL1A2, COL28A1, COL3A1, COL4A1, COL4A2, COL4A3, COL4A5, COL4A6, COL5A1, COL5A2, COL6A1, COL6A2, COL6A3, COL6A6, COL8A1, COX7A2, COXFA4, CP, CPA3, CPB2, CPNE1, CPSF2, CREG1, CRELD1, CRNKL1, CRP, CRYAB, CS, CSE1L, CSH1, CSRP1, CSRP2, CST3, CTBP1, CTBP2, CTNNA1, CTNNB1, CTNNBL1, CTNND1, CTRB1, CTTN, CYB5A, CYB5R3, CYBC1, CYP2E1, DCN, DDRGK1, DDX1, DDX17, DDX25, DDX39A, DDX39B, DDX3X, DDX5, DDX6, DEPTOR, DHRS7, DHX15, DHX16, DHX9, DIAPH1, DLG1, DMBT1, DNAJA1, DNAJA2, DNM2, DPT, DPY30, DSP, DYSF, ECI2, ECM1, EFEMP1, EFEMP2, EFR3A, EFR3B, EFTUD2, EGFR, EHD2, EHD4, EIF4A3, ELANE, EMILIN1, ENAH, ENDOD1, ENTPD1, EPB41L2, EPCAM, ERLIN1, ERLIN2, ESYT2, EZR, F13A1, F2, F9, FAM3C, FARP1, FCGRT, FLOT1, GET3, GGT5, GLS, GLUD1, GNA11, GNAI2, GNAS, GNB1, GNB2, GNB4, GNPAT, GOT2, GSR, HLA-A, HLA-DRA, HTRA2, HUWE1, IDH1, IGF2R, IGLL5, ILK, ITGA1, ITGA2, ITGA3, ITGA5, ITGA6, ITGAM, ITGAV, ITGB1, ITGB2, ITGB4, ITGB6, ITM2B, JUP, KCTD12, KTN1, LAMP1, LAMP2, LAMTOR1, LDHA, LETM1, LGALS3BP, LGALS9, LIMS1, LRP1, LRPAP1, LYPLA1, MAGT1, MCAM, MLEC, MPC2, MPZ, MRC2, MSN, MT-CO2, MT-ND2, MTX1, MYDGF, MYO1D, NARS1, NBAS, NCEH1, NCKAP1, NCSTN, NDUFA2, NDUFA7, NDUFAB1, NDUFB10, NDUFB4, NDUFB8, NDUFS2, NDUFS3, NDUFS5, NDUFS6, NDUFS7, NDUFS8, NES, NEXN, NIPSNAP2, NIPSNAP3A, NOMO3, NPNT, NTPCR, OPA1, OSBPL8, OTC, PALLD, PBDC1, PGRMC1, PIEZO2, PLAC9, PLEKHA6, PNN, POF1B, PON2, PPFIA2, PPL, PRICKLE4, PRPH, PRXL2A, PTPRC, RBMX, REEP6, RHOC, RTRAF, RUSF1, SCARB2, SDCBP, SGCE, SHOC1, SIGMAR1, SLC12A2, SLC2A1, SLC39A14, SLC4A1, SLC4A4, SLMAP, SNTB2, SOD1, SOD2, SORBS1, SORBS2, SPTAN1, SPTB, SPTBN1, STAB1, STOM, STOML2, STRAP, STT3A, STX7, TECR, TES, TFRC, THY1, TIMM44, TIMM8A, TJP1, TLN1, TM4SF4, TNS1, TNS3, TOMM40, TOMM70, TPP1, TRIM33, TSPAN8, UQCRQ, USP9X, UTRN, VAMP3, VAPA, VAPB, VASP, VAT1, VCL, VNN1, VSIG1, ZC3HAV1, ZNF648, ZSWIM9, ZYX
